Paper: PMC4047922
Gene lists read by software from the paper's tables and supplementary files (Rummagene). Names were converted to human gene symbols, whatever the organism studied; row order is not kept.

Column: cddis2014193x1.doc-1-Gene
Caption: Click here for additional data file
Genes (6): EDEM1 GAPDH ATF4 DDIT3 DNAJB9 BAX
